Paper: PMC10101850
Source: Rummagene, which extracts columns of genes from supplementary tables. Genes are given as human symbols even where the study used another organism, and not in the table's order.

Column: 41588_2023_1332_MOESM4_ESM.xlsx-Supplementary_Table_3-Unnamed_18
Caption: We assembled a discovery cohort of deep (~80×) WGS data of **1**  Patient characteristics and driver genes in discovery and validation cohorts
Genes (6): CASKIN1 ATRX NEMP1 CREBBP MDM2 ALK

Column: 41588_2023_1332_MOESM4_ESM.xlsx-Supplementary_Table_3-Unnamed_20
Caption: We assembled a discovery cohort of deep (~80×) WGS data of **1**  Patient characteristics and driver genes in discovery and validation cohorts
Genes (6): MYO1A CLIP4 MTAP FGF16 TRAF7 TRAP1

Column: 41588_2023_1332_MOESM4_ESM.xlsx-Supplementary_Table_3-Unnamed_22
Caption: We assembled a discovery cohort of deep (~80×) WGS data of **1**  Patient characteristics and driver genes in discovery and validation cohorts
Genes (6): FGF16 TRAF7 SLX4 PRIM1 NUP107 PPP1CB

Column: 41588_2023_1332_MOESM4_ESM.xlsx-Supplementary_Table_3-Unnamed_24
Caption: We assembled a discovery cohort of deep (~80×) WGS data of **1**  Patient characteristics and driver genes in discovery and validation cohorts
Genes (6): MLST8 ADCY9 CPM MAGT1 NAB2 YPEL5

Column: 41588_2023_1332_MOESM4_ESM.xlsx-Supplementary_Table_3-Unnamed_26
Caption: We assembled a discovery cohort of deep (~80×) WGS data of **1**  Patient characteristics and driver genes in discovery and validation cohorts
Genes (7): SRD5A2 MLST8 CDKN2A NAB2 YEATS4 ADCY9 PGAM4

Column: 41588_2023_1332_MOESM4_ESM.xlsx-Supplementary_Table_3-Unnamed_28
Caption: We assembled a discovery cohort of deep (~80×) WGS data of **1**  Patient characteristics and driver genes in discovery and validation cohorts
Genes (6): TPH2 CREBBP ALK CDKN2A ATRX MDM2

Column: 41588_2023_1332_MOESM4_ESM.xlsx-Supplementary_Table_3-Unnamed_29
Caption: We assembled a discovery cohort of deep (~80×) WGS data of **1**  Patient characteristics and driver genes in discovery and validation cohorts
Genes (5): CREBBP MDM2 CDKN2A ALK ATRX

Column: 41588_2023_1332_MOESM4_ESM.xlsx-Supplementary_Table_3-Unnamed_32
Caption: We assembled a discovery cohort of deep (~80×) WGS data of **1**  Patient characteristics and driver genes in discovery and validation cohorts
Genes (5): PTPRR FGF16 NUP107 SLX4 PPP1CB

Column: 41588_2023_1332_MOESM4_ESM.xlsx-Supplementary_Table_3-Unnamed_34
Caption: We assembled a discovery cohort of deep (~80×) WGS data of **1**  Patient characteristics and driver genes in discovery and validation cohorts
Genes (6): CDKN2B TRHDE YPEL5 CPM MAGT1 ADCY9

Column: 41588_2023_1332_MOESM4_ESM.xlsx-Supplementary_Table_3-Unnamed_36
Caption: We assembled a discovery cohort of deep (~80×) WGS data of **1**  Patient characteristics and driver genes in discovery and validation cohorts
Genes (6): NAP1L1 YEATS4 ADCY9 CDKN2B PGAM4 SRD5A2

Column: 41588_2023_1332_MOESM4_ESM.xlsx-Supplementary_Table_7-Unnamed_11
Caption: We assembled a discovery cohort of deep (~80×) WGS data of **1**  Patient characteristics and driver genes in discovery and validation cohorts
Genes (1726): RHOU DCAF1 ARMCX4 TRIM28 KRTAP4-7 PCMTD1 TRPC3 TGIF1 PREX2 IL1R1 CUL7 KRT34 LPAR2 CHUK STIMATE SYTL3 GALNT2 CASC3 ABCB9 DNAAF19 INTS4 MCM9 OR5AR1 GLB1 TRPV6 ZNF675 MCOLN2 DMRTB1 SP8 GID4 PLBD2 KRTAP4-5 CDH13 CASP8 GRM1 ITGB4 PCIF1 LIPK CFAP43 ABL2 SPATS2 AXDND1 KDM4C USP6 ZNF570 HID1 MTREX CCL26 HLA-DQB1 DNAI3 GHSR PI4KA OXR1 PITPNM2 MN1 TCAF1 CMPK2 ATP13A4 LRP2 ANKRD11 CABLES1 ZRANB3 PCDH15 PCSK2 SMARCA2 CDH23 DSPP USP36 ATRAID XIRP2 ZMYM1 SCG2 ATP13A5 AK9 GATA6 NEDD4L COL1A1 PFN2 COL17A1 TEPSIN STAG3 CEP152 ABCD3 PRH2 BTLA VPREB1 ABCB4 RHOH GJC1 OR4K14 HOXA1 CACNA2D4 PCDHGA8 COQ8A AADACL4 MYH1 CMYA5 SPOPL ABCC4 ARAP2 ARFGAP1 SIPA1L3 TTN ZNF148 ZC4H2 PRRC2B PPP1R13L TRMT9B UBA6 C4orf50 CENPF TAF1L ILDR1 MS4A3 DNAH10 CELSR2 PIPOX ANO4 ZNF750 PPP1R3F ARRB2 TTC31 UNC80 TAOK2 LRRC53 BCAS1 GRIK3 USP54 RNF128 MIGA2 SLIT2 GRK6 ACAP1 PCDHA11 DPP9 CNTLN CEACAM19 RAG1 BRD7 KNDC1 MYO3A MMP14 ARMC3 PCGF6 EMILIN2 MARCHF10 APOB OR7D4 NDUFV2 COG5 CDH18 SRP14 SUCO KMT2B PKHD1L1 PAGE3 FAM168B PTPRD TNRC18 DMRT1 SYTL2 MROH2B PLEKHG6 ERVFRD-1 OR4D9 LPL QRICH2 HACE1 CHGB DIPK2B SUGP2 PHF3 CARD14 CC2D2A BICDL1 THBS1 CCDC150 MTBP CHGA ATAD2 CALCRL MIPOL1 GPR83 QRFPR ADAD1 NALF1 MROH2A FANCM ANG SHISA7 FMO1 CTNNA1 LIPH SMG8 CLIP2 CLK3 DUSP5 QTGAL LRRC37B PLB1 NLRP14 ADAMTS6 ZNF577 SLC25A41 TGFB2 STX4 DCAF8L1 KAT5 ZNF729 DNAH3 PLXNC1 GSPT1 CYTH1 IFI30 AHNAK BTBD17 RHBDF2 NACAD SLC2A2 TRAM2 ZNF780B SPICE1 SCPEP1 GIMAP6 TLCD3A CACNA1E NIPBL FOXI1 NLRP7 GLA FKBP4 HLA-DQB2 NCAM1 OR5T3 ZNF213 WRN DTNB DPH6 U2AF2 NTF3 RALBP1 MAS1 GBP6 ELAVL1 NYAP1 SLC9C1 SRCIN1 CACNB4 RTRAF TMEM109 SLC22A25 FAT2 TTC6 MICALL1 ZNF391 FSD1 LRIT3 POR PABPC1 UNK KCNH6 SIAH1 SCOC KLF4 SMPD3 EIF2AK2 PSMD3 POU3F3 SBNO2 MS4A14 IRX5 EME2 HDAC2 MYOM2 TOB1 CHCHD10 HOMER3 NELL2 RGMB CRX TNRC6C WDPCP RPL9 GPC6 BLTP2 MED13L NPIPA2 PABPC4L DGLUCY TTI1 PROKR1 ANKS1A NCR1 ALB CEL CHCHD3 WASHC4 BMP2K PKMYT1 RGS7BP NELFE FAM76B PTPA PRAG1 F13B RNF19B NCOR2 PTH2R MPP4 NFIX TNS1 LMNTD2 MUC4 ANKRD31 PNLIPRP3 VPS50 PCDHGA5 NPY5R CFHR4 KCNJ6 MTMR11 CAMKK2 DAGLA NEK8 ATN1 TNS2 KRT5 OR4A15 AUNIP NLRX1 HCN1 CR1L MLXIPL OLFML2A GLDC SOS1 MUC8 UBR7 TNFSF15 EFCAB5 MEF2A KEL KIRREL1 CYFIP1 WNT5B CYP2B6 HEG1 MINDY2 IDUA HLA-DQA1 HLA-DRB5 LCN2 LATS1 SRSF11 CLDN17 DSC2 TPD52L3 STXBP4 ABCC9 ZNF451 FAM47B AP4M1 FBN3 COL24A1 KRT16 KAT2A NFRKB IFT38 ARL13A COPS8 OLIG2 MZF1 ACOT9 TRIM24 KRTAP9-6 LGALS9 ZNF417 SNAI3 ARSK MBTPS1 TOPAZ1 FRY ALPK3 FHAD1 ST7L SYNM TRMU KCTD19 COPB2 ZNF525 LONP2 IFIH1 NAE1 GOLGA6L2 PLA2G3 WSCD1 FBXL20 WFIKKN2 RRM2 DOCK3 MATK INHBA UTRN CSGALNACT2 NUAK2 CRIM1 DPPA2 ZNF341 ZNF44 DLX6 FAM120B ITPK1 RPUSD2 ADAM28 HDGFL2 ANGPTL6 JPH2 FCRL3 SFPQ FLT1 ARMC5 ZFR2 CHRM3 SPEF1 TMEM183A CAMTA1 CIT VWA5B2 PCDHGB3 CXXC1 LRRTM4 SEZ6 COPS7A CX3CL1 AHI1 PDE6A TIPIN EDEM3 NPHS1 LRCH4 N4BP2 NAMPT VPS37B AIM2 TPSD1 H2AJ GMNN DNAH7 ING1 SCARF2 DNAH2 PDE10A FOXL2 OR51G2 ESR1 SLC25A43 GTF3A ESRRA MAX COBL KPNA4 MACO1 RASIP1 EMB DRC5 BHLHA9 RAB37 RGS3 ZNF638 CCDC40 TAF5L DDX47 GEMIN4 WDR45B MTR BAIAP2L2 SLC25A52 DAB2IP CSTPP1 GRB2 SPACA9 PGPEP1L SLC4A2 ZNF532 HSPG2 OR2D3 ANAPC7 ZNF165 APBB1IP RIGI TLL2 MMEL1 ADAMTS16 MCUR1 APC2 CCDC62 SLC17A8 REPIN1 MUC2 TMEM132E TMEM130 UST NUAK1 PLCB1 GALNT5 BAZ1B RESF1 QSER1 CIZ1 TMEM160 HLA-DRB1 SP140 SKI UBE2O FBN1 GABBR2 PPCDC LRRC7 OPN5 HNRNPL OR2V1 HHLA1 PTGDS DHX29 SMCR8 TRAPPC12 TMEM223 PTPN14 ADAM30 DOCK10 NXPE2 FBXO44 UCP3 WWP1 JAKMIP2 GPR142 KRTAP4-4 PCGF3 SLC12A8 OTOP1 HYDIN NAP1L2 TTLL4 KRT10 TBX15 MAGEA10 AMZ1 ZNF514 GARIN6 HOXB1 NEK3 CYP2C8 FGF21 MED13 CNKSR2 ACACB SNPH SRI TARS1 KLC2 PPP1R9B KLK14 CRK TXNDC11 HECTD4 COL12A1 FAM174B C5orf63 DOCK8 SCN1A C3 SPEF2 KDM6B AGRN EPHA1 IFI44L CEP250 MGAM CDKN2AIP HMGCS2 OR2A7 PITPNC1 SSB USP29 HLA-B BOD1L1 FAM184A ATP5F1A C5orf34 BTBD7 TRIM56 DLK2 SULT1B1 KCNA4 NCOA4 COA5 ZNF449 PCDHB3 C20orf96 MEPE CEACAM6 GRM6 FTMT ZNF831 RPN2 MUC21 CDC25A ATAD2B ENG CIMIP6 ABCA2 HOXA6 LONRF3 RBFOX3 ZMYND19 NIPAL2 PXN CFAP61 HNRNPR HECTD2 ADIPOQ SNAPC4 MOGS TENT2 RIBC2 CEP295 ZNF438 SLC10A2 PPHLN1 C1QTNF5 DNAH17 OR6Q1 NEDD4 DDX39B DDAH1 RRAGC POLR2G DST PLIN5 TNK2 DHX8 WASF1 AHNAK2 PLEC GLS REG4 LOXHD1 INTS6L LRRK1 SUPT6H RPTOR MADCAM1 EPHA6 ART5 ERCC6L2 HPDL ADAMTSL3 ZNF653 BCL7B ENPP1 NANOGNB CHL1 DENND5A YLPM1 CD7 HIVEP3 SLCO1A2 CCDC50 SRSF4 TUBE1 MUCL1 PRX SLC7A2 AWAT1 BCAR1 MLH1 SLC9A2 SIGLEC1 GJB1 CBX4 REM1 ZBTB40 MUC5B MUC19 ANKLE1 ANO5 ZNF600 NIBAN1 CDC42EP1 AGGF1 ACOD1 MYH10 SLC16A11 ADGRL1 NCAPD2 SULT1C2 NOBOX DACT2 FGFBP2 WDR97 UBE2N STRIP2 MANSC1 COL11A2 COL4A6 NUP214 ATP6V0D1 GPR179 ZFHX3 PTPRF OR5W2 F7 NAP1L4 ADAM29 SREBF1 COL4A5 ZNF181 CACNA1A TBCEL KDM8 SPDYE4 MYOM1 FLNB SF1 TYRP1 ADAMTS5 KRTAP9-1 KRTAP4-6 CSMD3 TTC22 PSAPL1 MAPKAPK5 RP1L1 SUSD3 IDH2 DRD4 KMT2C SACK1F SLC25A3 PPA1 BLOC1S3 IRF8 TBKBP1 TOP6BL NUP188 PTPN13 PLAA CER1 NLGN1 BNC1 DOLPP1 QSOX1 TSPAN8 ACD GSDMD CHAF1B VRK2 TEX13B UCK2 WNK2 PEX14 SERPINB1 DUSP2 MYBBP1A CDH11 CFTR OR56B1 MAP7D3 CEP170B POM121L2 MFSD6L ZNF385B HMCN1 CEP128 OPRL1 ZNF365 NAT16 TDRKH MED12 OR1E2 ZNF233 POLR2A EIF4H HOXB7 ERBB3 GOLGA4 SLC38A5 RGS14 DOT1L PLAUR CDK14 APBA3 CST9 HLA-DQA2 ABCA5 CPM TGM5 FYB1 UPF3B DBN1 PLET1 FIP1L1 EPN3 MYBPC3 HOXC11 CSDC2 DCDC1 MBL2 CPNE5 OVGP1 PIWIL3 HRH4 TAS1R2 SLC47A1 FERMT2 SLC19A2 ACSM1 MCPH1 LMO7 ISLR SAMHD1 BLTP3B ACSBG1 MFSD11 ITLN1 CCDC180 CXCR5 SNIP1 CCDC33 TBC1D2 FBXL5 EEF2KMT NKX1-1 FNTA GPR108 CD101 ARID5A CLYBL MAGED2 PSG6 PGBD2 TDRD1 VWA3B MAP3K15 NRAS ABCC3 PDE9A C2CD2 ADCY10 SP6 SWAP70 PRICKLE3 PEA15 MYL7 SPI1 RAET1E THBD CACNG5 MTO1 FREM2 AP4E1 ZRANB2 NID1 DENND4B C10orf71 TPBGL CPN1 LCP1 RYR3 RTCA SMARCB1 HINFP ST6GAL2 PCSK1 ITGAE CIAO2A RNF217 MGAT3 CNGA1 C9orf43 LILRA2 EPN2 MSMB MYH4 PRKCH SPON2 ZNF526 RPL11 MUC16 NOTCH2 INCENP FASN SLC22A31 SRCAP KALRN CREB3 ATRN FGFR1 CCSER1 MAP3K10 KRTAP10-10 TEKTL1 TBL3 ZSCAN9 WDR5 PTPN11 KRT18 SMC6 NRCAM PICK1 FNDC3B ADAMTS12 KDR COL6A2 CCPG1 SCAF4 SYDE2 GPRC5C ZNF268 ADGRG7 KAT8 VWF IFITM10 CNTNAP4 TFAP2A ZMPSTE24 CCDC66 DDRGK1 PTPN21 HGSNAT EIF3F LTK PTPRN ZNF79 ANKRD34B PLA2G4C SEMA3A RTL1 SI RNF114 LPA MAGI1 PEAK1 B4GALNT4 AKAP9 GRIK2 DLL1 CIC CREB3L2 HVCN1 GIGYF2 SETD1B CHST14 CKAP4 TNFRSF10B PROCA1 RFPL4A MLXIP GDAP1L1 OR2AJ1 GRK7 PIK3R4 ASXL3 OR8K1 PTPN23 TNN IL27 JARID2 MEOX2 ZNF646 THBS4 KDM5A NRIP3 TSEN2 MAST3 AUH OR1S2 NBEAL2 MID1 MMP10 PRDM9 CHD7 GCC2 BCORL1 NTN3 LAMB3 PABPC3 HFM1 ZNF527 MAGEB18 LIN7A BICRA OR52J3 GJA3 IGFN1 PRUNE2 MATCAP1 PEAR1 ATP8B4 STEAP1B PGK2 PLS3 ASH1L STAB1 ALPK2 YIPF4 ABHD16A OSBPL3 IL21R WBP1L HIPK1 MFSD6 RC3H1 FOXO4 INPP4B SLX4 CDC14B SLC29A3 EBF3 TNXB ATG16L2 ENC1 GP1BB KRT23 SLC35B1 CSF3 DACT3 SLCO2B1 KRTAP5-10 TMEM80 KIF12 MAGEC1 UNC13C IMMP2L HBEGF RB1CC1 SH2B1 SNAP47 MPHOSPH9 MAG LRRC59 LCE2B COPG1 GRIN2A SBF2 C1GALT1 KIF4B SPIC CLCA1 MOV10L1 MEPCE MECOM LSR LRRN1 BMPER SLC45A4 OLFM4 PTCH2 FNDC3A RASGRF1 FEM1C TLCD2 FZD10 NUP88 PRKD3 CHST10 RAG2 KDM7A LRRC58 NEB F2RL2 THSD7B COL20A1 SAMD3 ZSCAN29 OR14C36 FOXS1 PERP CHORDC1 EVPL REXO1 PRR29 BBX MKRN3 TMEM11 N4BP2L2 MORC4 LGR4 CPXCR1 CUTA C11orf21 CD160 CYP7A1 ALK CCDC171 OCEL1 CHRNG CCDC92 POU2F1 TRIM29 OR2T2 ATXN1 THNSL1 CTTN MMP7 IRS4 TLL1 CENPV SALL3 DDB2 KCNQ5 ABCA13 CNTROB QPCT FLOT2 FAM8A1 GRWD1 MMP2 FAT4 ORAI1 SCMH1 KLHL38 PTCRA TBCCD1 AGL EIF4G1 DNAJC1 CLTCL1 GATAD2B NF1 ZNF384 DZANK1 PRDM16 FCGBP HOXB6 SRPX DNAJC21 VWCE CAVIN1 INO80D ACTG2 C10orf88 ABCA6 PHLPP1 LIAT1 VASH1 NOS2 DNMT3A TTC28 OGN LCT STAC ARFGEF3 CDKN1B PAPOLG ALPK1 NBEA CUZD1 USP50 FMO2 TMEM210 CLCF1 ATIC PDE1C OR4A16 WDR49 KRTAP9-7 ZSCAN25 IL20 CR2 FBXW11 ADIPOR2 RARG OFD1 SCAF1 COL6A5 CFAP184 PCNT MROH8 AQP3 KNL1 TACO1 BRWD3 INTS8 XRCC6 PER2 NPAP1 CRTC1 RGS18 SLC35H1 JAG1 LRBA PTPRM OTOG MBIP ATXN3 BECN1 TSPOAP1 CASR UBASH3A MKX OR2AP1 HERC4 XKR4 POFUT3 CFAP54 NXF1 PCDHA7 CD200R1L ZBTB22 PTGFRN RBMS1 NOTCH4 ASIC4 TTLL6 KRTAP10-6 SMPD4 PREX1 CLOCK CACNG6 RPAP2 LYST PLXNA3 MGAT4A NLRP1 AMMECR1 DAND5 ARHGAP4 ARHGAP30 ZNF488 BLOC1S6 KRT24 ZNF541 SCAND3 CGN MAML2 C2orf72 HDAC7 SNRNP200 ASPSCR1 CPA6 ZCWPW2 KIF5C C1S ZNF564 DENND2C PCGF2 OSGIN1 LRRC8B ZNF728 TXNDC5 CNOT3 MYH14 FBXO21 CELSR1 ODAD2 EXPH5 ATRX ARHGAP31 STK11IP OGFOD1 OSGEPL1 PTGER3 FANCE BCL9L HECA ZNF652 KPRP TTC32 MAN1A1 DTWD1 SLFN12L SPEG AFTPH CREBZF ICE1 ZMAT1 SAMD9 MYH11 TDRD3 LRP1B ABHD15 PKHD1 IVL ABI3BP SELENOP OSBP2 ZNF420 DNAI7 FAT1 OR7C1 GRIN2D RBM24 PCNX2 VSIG4 AKR1C4 MMRN1 TLR4 TNC GALNT12 ANKRD33B TEP1 C6 MAPK11 FBXW9 OR51E2 PPP1R10 KRTAP9-4 PRPF31 PRRC2C PDCD11 IL16 QRICH1 SLC51A LYNX1 HMCES PBRM1 GABRR3 ZNF837 ITGA2 REV3L KIF19 SAMTOR SOX6 SCN5A HHIP ZNF407 ANKRD24 TMOD4 GCC1 ZNF567 TLX1 RRAGD SAMD11 THG1L ASB10 LMTK1 REEP2 CTIF CRAMP1 CA7 HOXA7 TCTN2 COL11A1 AAK1 BAHD1 H2BW1 CEACAM1 ATP2B3 ADAMTS3 TBC1D16 ITGB1 PLXNA4 PHKA1 ZBTB45 MACC1 PLA2G7 RNF213 PAX8 KCTD18 ADH6 LRG1 KRTAP4-8 GPX3 ACAP3 COL4A3 GRIN2C CYB561 DLGAP1 NDST4 NXN TAF9 IFT122 NCKAP1L MUC17 WBP2 FAM53C CABCOCO1 GAA IRS1 PLG ABHD10 CASKIN2 SYF2 MMP11 PRL TBXT SLC8A2 SOCS7 PAAF1 PDE2A CALN1 MSN GDF1 COL22A1 NDUFA11 PRR15 RUNX3 MYCN UGT3A2 PCARE TBX21 CACNA1H CNNM1 KANK1 OR10G4 MROH9 TEX15 OR10V1 ATP2B4 RBM47 TIAM1 ABR OR14A2 NDE1 DCTN1 ZNF418 MIDEAS TACC1 PSMA3 GPRC6A GNA13 CSN1S1 KIRREL2 KRTAP24-1 CHMP6 TAAR6 HEXD OR4S2 PIK3R3 SLFN11 HLA-C HBS1L SPTA1 CD48 LSG1 VCAM1 BAG5 C12orf43 ABCA10 GABRB2 LTN1 MDC1 B3GAT2 WDR64 CRACR2A LHX8 CYP3A7 SYNE1 NPFFR1 SAPCD1 DUOXA1 DENND5B CEMIP2 MYO10 OR5AK2 LDB1 GALNS ABCC6 PLCH2 CASKIN1 PPARGC1B CIMAP2 ENDOD1 NSFL1C IFT88 AZGP1 UMODL1 CWH43 SEMA4A PER1 POLR2E NKD2 ARHGAP20 CSF3R KCNIP3 PCDHB14 SCLT1 RNF224 NPLOC4 TELO2 CYP4F12 HOXA4 KDM2B ZNF487 TMEM72 HEATR1 CCT3 ME3 ADAMTS13 TET1 ARNT DHX34 USP32 MATCAP2 NPAT MKI67 CLIC6 ARHGEF7 FGFRL1 TBXA2R CATIP LONRF2 CCT2 HAAO CHTF18 MS4A6E BMP6 CLEC6A WDFY3 TCOF1 USP34 RPP30 COL18A1 CCDC39 STK25 H2AC1 WDR5B MUC22 AGAP2 YEATS2 DNAJB2 REPS2 CRIP2 CDKN2A CLDN23 OR9Q1 KCNH4 ANK3 LRP4 TMPRSS4 NAT1 ARL10 OR4D11 LCA5L SMC5 RAI14 COL27A1 LTBP2 MYOM3 DYNC2I1 PCNX3 ATP6V1E2 DPP10 KSR1 VPS8 OBSCN SNX21 MAP3K7CL CCDC159 ILF3 EHMT1 DNAH14 SLFN5 GRB14 NRG2 PRR5 AACS ARF5 ASIC5 UBR2 GALNT8 SLC4A1AP OLIG1 FSIP2 VARS2 SPRR3 MMP13 E2F3 TRMT61A NINJ1 MAPK8IP1 FOXR2 PPP1R14D BIRC7 FLG2 FLG PHKB RELCH NOP53 TUBGCP6 ACOX1 SNX25 LRPAP1 ADAMTS2 TMEM89 LAIR2 PKD1L2 DPF2 LAMA2 SGK1 MAP2 ZBTB33 RPTN UBOX5 LCE2D ZNF608 MIMS1 SMG5 PLA2G5 PRR18 STAMBPL1 MACF1 NAP1L3 FREM3 MITF NAT2 SBK1 TPR MAPKAPK2 SETD1A USP8 SENP1 RCVRN KCNK5 ZNF556 LCK NSRP1 MEST PYHIN1 CHD5 FAM186A BMP7 SLC9C2 MAPRE2 GJA10 SVEP1 KMT2D PAN2 FNIP2 ZNF442 DSP COL14A1 DNAH11 RNF8 DNASE2 TTLL2 ATP1A1 ETAA1 C10orf95 ITGAV KIF2B CLPTM1 KANSL3 SLC32A1 VPS45 PHYH LCE1F NUP205 GYG2 LRRIQ1 PKP2 KCNB2 TBC1D17 RASSF9 ANHX PRAMEF2 MAPK1 CYP2C9 TSC2 FIGLA DOCK9 TRIM21 TPRX1 LBP MYO15B C3orf52 P2RY10 PITPNM3 NR1H2 SRGAP1 UGT2B4 LAMC2 NGFR TMEM131L HRCT1 ESX1 WNT6 IFFO1 LRP1 CCDC85B TAS2R30 DOLK DAAM1 SATB1 CROCC OR13D1 ZNF185 PABPC1L ZNF208 LHX5 NUSAP1 CPT2 GAK CYP27C1 RNF223 CSF1R IL40 WIPI1 IL15RA BARHL2 BLM SNX31 TMEM132B MAOA OR10J5 TPK1 GPR39 SKOR2 PIAS4 OR13J1 ANGPTL4 SAMD9L MINAR1 APOBR UBE2V2 TAS2R10 NUP93 CANX PTAFR PALM3 DACT1 ITPKC NEK5 LAMA5 PAPSS1

Column: 41588_2023_1332_MOESM4_ESM.xlsx-Supplementary_Table_8-Unnamed_18
Caption: We assembled a discovery cohort of deep (~80×) WGS data of **1**  Patient characteristics and driver genes in discovery and validation cohorts
Genes (5): ATRX NF1 C12orf56 MDM2 ALK

Column: 41588_2023_1332_MOESM4_ESM.xlsx-Supplementary_Table_8-Unnamed_20
Caption: We assembled a discovery cohort of deep (~80×) WGS data of **1**  Patient characteristics and driver genes in discovery and validation cohorts
Genes (5): RNF135 CLIP4 KICS2 OMG FGF16

Column: 41588_2023_1332_MOESM4_ESM.xlsx-Supplementary_Table_8-Unnamed_24
Caption: We assembled a discovery cohort of deep (~80×) WGS data of **1**  Patient characteristics and driver genes in discovery and validation cohorts
Genes (6): XPOT YPEL5 EVI2A CPM OMG MAGT1

Column: 41588_2023_1332_MOESM4_ESM.xlsx-Supplementary_Table_8-Unnamed_26
Caption: We assembled a discovery cohort of deep (~80×) WGS data of **1**  Patient characteristics and driver genes in discovery and validation cohorts
Genes (5): TBK1 SRD5A2 SUZ12 YEATS4 PGAM4

Column: 41588_2023_1332_MOESM4_ESM.xlsx-Supplementary_Table_8-Unnamed_28
Caption: We assembled a discovery cohort of deep (~80×) WGS data of **1**  Patient characteristics and driver genes in discovery and validation cohorts
Genes (5): GLIS3 MDM2 ATRX NF1 MKS1

Column: 41588_2023_1332_MOESM4_ESM.xlsx-Supplementary_Table_8-Unnamed_30
Caption: We assembled a discovery cohort of deep (~80×) WGS data of **1**  Patient characteristics and driver genes in discovery and validation cohorts
Genes (5): EVI2A RFX3 FGF16 TMTC2 EPX

Column: 41588_2023_1332_MOESM4_ESM.xlsx-Supplementary_Table_8-Unnamed_32
Caption: We assembled a discovery cohort of deep (~80×) WGS data of **1**  Patient characteristics and driver genes in discovery and validation cohorts
Genes (5): TMTC2 NUP107 SRSF1 SMARCA2 FGF16

Column: 41588_2023_1332_MOESM4_ESM.xlsx-Supplementary_Table_8-Unnamed_34
Caption: We assembled a discovery cohort of deep (~80×) WGS data of **1**  Patient characteristics and driver genes in discovery and validation cohorts
Genes (6): SLC6A15 SLC1A1 LPO RAB11FIP4 CPM MAGT1

Column: 41588_2023_1332_MOESM4_ESM.xlsx-Supplementary_Table_8-Unnamed_36
Caption: We assembled a discovery cohort of deep (~80×) WGS data of **1**  Patient characteristics and driver genes in discovery and validation cohorts
Genes (5): SLC6A15 MPO SUZ12 YEATS4 PGAM4

Column: 41588_2023_1332_MOESM4_ESM.xlsx-Supplementary_Table_10-Unnamed_38
Caption: We assembled a discovery cohort of deep (~80×) WGS data of **1**  Patient characteristics and driver genes in discovery and validation cohorts
Genes (7): ALK CCND1 TERT MDM2 MYCN CDK4 LIN28B

Column: 41588_2023_1332_MOESM5_ESM.xlsx-d-Unnamed_0
Genes (21): MDM4 ALK KRAS CCND1 MDM2 HRAS NF1 LIN28B FGFR1 TERT CDK4 CREBBP CDKN2A PTPN11 ATRX MYCN NRAS ATM RRAS TP53 BRAF
